Gene lists read by software from the paper's tables and supplementary files (Rummagene). Names were converted to human gene symbols, whatever the organism studied; row order is not kept.

Genes (274): ABL2, ACKR3, ACTL6A, ALKBH5, ANXA5, ARSA, ARSB, ASB2, ATG101, ATG12, ATG13, ATG16L1, ATG3, ATG4A, ATG4B, ATG4C, ATG4D, ATG5, ATG9A, ATG9B, ATP6V0C, ATP6V0D1, ATP6V0E1, ATP6V1A, ATP6V1B2, ATP6V1C1, ATP6V1D, ATP6V1E1, ATP6V1G1, ATP6V1G2, ATP6V1H, BCL2, BECN1, BNIP1, CAPN1, CAPN10, CAPNS1, CAPS, CDC37, CDK5, CDK5R1, CHMP2A, CHMP2B, CHMP4B, CISD2, CLEC16A, CRNKL1, CSNK2A1, CSNK2A2, CTSA, CTSB, CTSK, CTTN, DAP, DAPK3, DEPDC5, DNM1L, DPF3, DYNLL1, DYNLL2, EEF1A1, EI24, EMC6, EP300, EPM2A, EXOC1, EXOC4, EXOC7, FAM131B, FAM13B, FBXL2, FBXO7, FBXW7, FEZ1, FGF14, FGF7, FIS1, FLCN, FOXO1, FUNDC1, FUNDC2, GAPDH, GBA1, GFAP, GOLGA2, GSK3A, HAPLN1, HGF, HIF1A, HK2, HMGB1, HSF2BP, HSP90AA1, HSPA8, HSPB1, HTR2B, HTRA2, HTT, IPPK, IST1, KDM4A, KIAA1549L, LAMP1, LAMTOR1, LAMTOR2, LAMTOR3, LAMTOR4, LAMTOR5, LARP1, LARP1B, LEP, LGALS8, LIX1, LIX1L, LSM4, LZTS1, MAP1LC3B, MAP3K7, MAPK3, MAPK8, MBD5, MCOLN1, MDH1, MET, MEX3C, MFN1, MFN2, MTCL1, MTCL2, MTM1, MTMR14, MTOR, MVB12A, MYOM1, NBR1, NEDD4, NPC1, NPRL2, NRBF2, NUP93, P2RX5, PARK7, PDK4, PEX13, PEX3, PHF23, PHYHIP, PI4K2A, PIK3R4, PIM2, PLK2, POLDIP2, POLR3A, PRKAB1, PRKAB2, PRKAG3, PRKD2, PRKG1, PSAP, PTK2, RAB12, RAB1A, RAB23, RAB24, RAB33A, RAB33B, RAB39A, RAB3GAP1, RAB5A, RAB7A, RALB, RASIP1, RB1CC1, RBM18, RETREG1, RGS19, RHEB, RNF152, RNF185, RNF41, RNF5, ROCK1, RPL28, RPS27A, RRAGA, RRAGC, RRAGD, RUVBL1, SCOC, SESN2, SFRP4, SH3BP4, SLC1A3, SLC22A3, SLC35C1, SMURF1, SNAPIN, SNCA, SNF8, SNRPB2, SNRPD1, SNRPF, SNTG1, SNX14, SNX5, SNX6, SPTLC1, SPTLC2, SQSTM1, SREBF2, SRPX, STOM, STX12, STX17, SUPT20H, SUPT5H, SVIP, TBC1D12, TBC1D14, TBC1D17, TBC1D25, TBC1D5, TBK1, TFEB, TIGAR, TM9SF1, TMBIM6, TMEM203, TMEM208, TMEM39A, TMEM39B, TMEM59, TNFAIP3, TOLLIP, TPCN1, TRAPPC8, TRIM13, TRIM8, TSC2, TSG101, TSPO, TXLNA, U2AF1, UBA52, UBB, UBC, UBQLN1, UBQLN2, UBQLN4, UBXN2B, ULK2, ULK3, USP13, UVRAG, VAMP8, VCP, VMP1, VPS25, VPS26B, VPS33A, VPS35, VPS37C, VPS37D, VPS39, VPS4A, WBP11, WDR24, WDR41, YIPF1, ZC3H12A, ZCCHC17, ZDHHC8, ZNF189, ZNF593
Column: aging-13-202852-s010.docx-0-Gene
Caption: assembled transcriptome further reduced the final gene number to a total of 274 genes (**Supplementary Table 10**)

Paper: PMC8034928
